Paper: PMC5682658
Gene lists read by software from the paper's tables and supplementary files (Rummagene). Names were converted to human gene symbols, whatever the organism studied; row order is not kept.

Column: cddis2017492x1.docx-0-Quantitative_reverse_transcriptase_PCR
Caption: Click here for additional data file
Genes (5): APAF1 BAX GAPDH TCEAL1 XPC
